Paper: PMC5589780 (part 2 of 2)
Gene lists read by software from the paper's tables and supplementary files (Rummagene). Names were converted to human gene symbols, whatever the organism studied; row order is not kept.

Column: 41467_2017_473_MOESM3_ESM.xls-Lukowski_Supplementary_Material-gene_2
Caption: We obtained converged results for **2**  Supplementary Data 2
Genes (1572): CPT2, H1-0, DPY19L1, SAFB, PYGB, KRTAP9-8, RHOBTB3, RNF123, PDCD4, GHITM, GCAT, GTF2A2, NSL1, DBNL, GSPT1, ZFAND2A, GORAB, CD22, OR5K1, ZSWIM6, FBXO7, TMEM98, PRDM14, CD1E, NDUFC1, PPP2R5A, CYP11B1, HFE, RBM3, LINGO2, YIF1B, PTCRA, ARMC1, IER3, CD93, ATL2, LRWD1, TCOF1, KDM3B, GATAD2A, PRKAR1A, KTN1, NUB1, H3C10, SMAP2, PRKCQ, SNUPN, KRTAP19-6, PRMT6, PPM1A, PF4V1, MAP7, NRG1, HLA-DOA, SCRG1, SETD3, DNAJC10, MPO, PGAP6, PFDN4, STT3A, GOLGB1, NFXL1, NUP58, STX11, GLYAT, MEF2D, DIAPH1, THRAP3, ZC3H12B, DMD, PPP4R1, PARP3, TMEM176A, MRPL53, ATP2A1, PAX8, LGALS2, EPHA4, LRRC25, NSMAF, MRPL52, SLC4A7, SGTB, LCLAT1, CARD8, ZCCHC9, CHRFAM7A, INPP5B, DNAAF11, PCSK5, DGKI, BOK, RCN1, SUPT3H, ERVW-1, TOM1, GPR180, MVP, CDKL1, OR1G1, PTER, TMOD2, ZBBX, OCIAD2, TXNDC5, DCAF12, CRNKL1, GNG8, GFPT1, CXCL11, MORC1, MYH7B, TNS3, GRK6, SLC12A1, MAP1LC3B, PCGF6, NDUFAF2, WRN, CLEC1B, MMEL1, PTPN22, ARK2C, PCBD1, ITPRIP, CST9, IL20RB, DSC2, PASK, MYL12A, CIBAR2, TACSTD2, TOMM7, HECTD2, ZNF114, GCSH, KGD4, CRAMP1, SPAM1, ST13, OSGIN1, CRYZ, GABRA1, TMEM86B, MAP3K6, OLR1, PTGER2, DBNDD1, ZBTB16, ATP5F1A, NEK7, RTTN, HNRNPAB, LONRF2, PCK2, ORMDL3, RAMAC, OR1L4, FNTB, BAGE4, OR1C1, VEZT, ACTA2, RTP2, GJA10, LONRF1, RASSF6, ZIC5, FAM171B, ISG20, SNX27, CORO1B, SKAP2, TMPRSS5, LRRC8C, PRKD2, ZNF365, EEF1B2, PCDHB10, PHF6, LSM8, PIGF, SPI1, FXR1, KRTAP1-3, EVI2A, PDE4B, ODAD4, PPFIBP1, SCN2B, MRPL39, OR14C36, CORO2A, DPP7, ZMYND15, HBG2, CSDE1, PLA2G4C, GM2A, HDDC2, WLS, GPR141, EYA2, ZNF679, CYBRD1, DEFB127, MAU2, TPST1, SYTL2, TMEM116, CCDC50, SFXN1, SLC6A20, OGFOD1, NSFL1C, PABPC5, VWA8, CRIPT, HP, PPCS, MOB3C, PVALB, RASSF2, GET1, FAM117B, SRGAP2, OAS1, SRPK1, TRIM58, ITGB1, RPF2, ZNF502, ITM2B, AMFR, PNKD, GPR160, TOMM5, CCNL1, TRAPPC4, LSG1, SVBP, MTHFR, NETO2, VARS2, ZNF618, TCL1B, CHP2, DAZAP2, RAB11FIP2, RPS6KB2, TESPA1, NT5C3A, DEK, HSPG2, HSD3B1, IGFBP3, SEC24B, MUC4, ZNF565, PNMA1, ZNF91, MRPL18, MAS1, CLDN23, EIF4E3, MIX23, TMEM89, POSTN, PLEKHG2, CHI3L1, RO60, NANOS1, CATSPER2, N4BP2L2, TRAF1, GMCL1, KLHL14, SCFD1, PRDM2, DSG2, STX4, ARID1A, ZNF333, KIF18B, IFIT1B, UNC45A, CD24, ZAN, KCNJ15, USP16, DRC7, IL18RAP, XKR4, RIOK1, G6PC3, IFNA21, MAPK3, ZBTB32, SLC71A2, DUSP7, MEGF9, CORO2B, FAAH, LRFN2, CTSC, POLR1E, MED19, ITM2C, METTL13, COX6C, CCDC146, PIGL, SPIC, EEF1AKMT3, SOX10, MRE11, SF1, BAZ1A, HBG1, LAMP2, SLC24A3, LMBR1, SLC10A5, PRPSAP2, NISCH, ODF2L, HSPD1, SULT1A4, ECHDC2, SMG7, DROSHA, MSH3, HLCS, SIPA1L2, LPCAT2, SCP2, MSRA, ZNF681, RNF10, CCR3, TOPBP1, ATP6V1E1, IGFL3, ZSCAN9, SERPINB10, LTN1, CERK, TMEFF2, ABTB3, E2F5, TRAF3IP2, IMPA1, FLNB, PHF7, TRIM13, MMP23B, RRP12, FAM86B1, USP33, STK16, ALKBH1, LEMD3, PAQR8, FCER1G, PAG1, MPZL2, N4BP1, CREB3L2, LOXL3, FUT1, FANCG, GRINA, RUNX2, ZBTB25, ALOX15B, STRADB, GDF3, POMZP3, KRT73, FCRLA, CAB39, NFYA, TFG, PDE9A, KCNK6, FNDC3A, ARFGEF3, MRPL21, VSTM1, ELAPOR1, KCNV1, IP6K2, EDF1, POLA1, LTB4R, DEFA3, ZNF430, TRAM1, ADGRF1, GATM, TRAK1, LY86, DAZ4, RPA3, CPNE7, ADGRE2, SIPA1, ZNF415, PCNA, MANSC1, CREB1, EPHB1, MCM6, SKOR1, CLEC2D, CILP, BZW2, PPEF1, H1-2, CYFIP1, ASIC4, BEST3, SERPINE2, RBPMS2, MAN2C1, TMEM9, SAR1B, PDIK1L, SHTN1, NSA2, OR2T6, PLAU, CACNG5, SCAMP5, LYZ, RYBP, SVOP, GSDMB, MOB3B, CRAT, ADAM15, CD79A, EPPIN, LARP1, BMF, AKAP13, PTGER1, CXCL5, DCTPP1, MUTYH, ATMIN, KLRC3, HVCN1, DCTN5, KIR2DL3, MYOM2, PTBP3, TMEM107, NLRP2, LAIR1, RPS19, HBEGF, PTS, MTARC1, IFNAR2, RENBP, CDH2, STAU1, GNPDA1, RPL17, KLRF1, KLHDC8B, ST3GAL3, ZNF266, MGST1, ERCC4, TSPAN13, MTPN, LIMK1, H2BC12, HHIP, SPIB, PDHB, TSLIG1, ATPSCKMT, MNAT1, KLF14, KDM8, KIFBP, GIMAP7, DDX55, FAM78B, KLHL9, FAM174A, FCAR, OSBPL9, SYNE2, IVD, NUP210, STX19, RCN2, OSBPL10, TSPAN5, MSC, PRMT1, DARS1, MFN2, CCDC77, SLC11A1, GPD2, CD79B, SLC6A9, IAPP, CUL5, SGPP1, LPAR1, MXRA7, TLCD3A, SLC39A14, PTPN12, VNN2, CCDC13, EXOSC8, SLA2, LRRC3B, CDA, DUSP19, RNASET2, BBS9, MANBA, GPC4, HNF1B, CRIP1, AOAH, PLP1, POLR3F, OSBPL2, TMED7, OFD1, TPMT, KLHL28, KCP, RPL22L1, MDK, KCNMB1, FUBP3, NR1H3, SYVN1, PTPRF, GOLGA1, RARRES1, MAPKAPK3, TMPRSS11E, DGUOK, MED16, FKBP11, RNF14, HPS1, ZZZ3, SLF1, POFUT2, SLC34A1, NCOA4, GGCX, MRPL46, SFRP5, HCLS1, CD47, NEU2, TRIM4, LRRC20, RABEP1, NXF2, SRI, DHX32, NBN, MIA2, HUS1, DEFA1, EXTL3, RBM39, KIF5B, GRIN1, MAP3K8, COLEC12, CEP63, ISG15, HLA-DRB1, ACKR1, MOXD1, EPS15L1, TFAP2A, ZNF28, PCDHB16, RFWD3, PRF1, GAPT, NPTN, EDN1, TAGLN, GRXCR2, CTSW, SLCO4C1, NETO1, SPNS1, SLC45A2, GABRB3, SMC6, DDX59, GCOM1, GLRX5, UBB, MRPS12, SLC35D2, NBPF10, ALDH1A1, CNIH1, IRF5, MAT2B, ITGAX, TIMM10, BLK, PCDH19, PEX5L, MGST2, MANF, LUC7L3, KRTAP2-1, TMPRSS9, MAK, P2RY10, HSPE1, CNN2, CISD1, TMPO, SELENOK, HPN, NEIL2, TMEM41B, RAB21, ERMAP, USP39, RASD1, CIRSR, NT5DC3, POU5F1B, RNPC3, RPL12, RNPEP, BTLA, MBTD1, HMBOX1, LRIT1, CST3, NKX3-1, CAMKK1, CARS1, MCTP1, THAP4, PPP2R3C, MICU3, MTSS1, FANCL, NOX1, POGK, ST3GAL5, KIF1B, CNTF, VPS25, SLC30A2, THAP9, MAPRE3, ORM2, FAM43A, G3BP2, CHN1, NR2C2, ZNF536, IRAG1, IGSF1, ATP5MK, LGALS3BP, CHST7, SGSM3, HAL, SCGB1C1, OPN1LW, LHFPL6, UCP2, CA13, NDUFS4, NOP58, SERPINB6, COMMD5, ATP2B2, RPL21, RBBP9, ZNF675, PNMA3, ZBTB26, PHF11, MGLL, UCKL1, EGLN3, TLR4, PTMS, H4C8, OR4A47, TXNRD1, XBP1, LRR1, VASP, VHL, PRELID3A, ZNF22, YIPF1, ZNF230, PPFIBP2, STAT4, MLLT11, RET, NKAIN1, WFDC3, FANCD2, KRT72, RUVBL1, TMED5, COX6B1, CYP4V2, BCAP29, CD36, LCMT2, NLRP1, DGKA, TCEA3, KRTAP10-4, EIF4EBP3, TAF1C, IGBP1, TUFM, USP20, FCGBP, RSRC1, MRPL43, SEL1L3, PPP1CB, TSC22D1, MERTK, PGLYRP1, FCGR2B, VAMP1, DAPK1, GALNT4, TIGIT, ARL6IP4, LGALS8, SPDYA, DIRAS3, CYP27A1, NEK10, LCP2, CD247, TRIOBP, FBXL5, SLC38A5, NSUN4, PLEKHA4, CLEC12A, NHP2, SCLY, PILRA, CCT6B, METTL27, WNT6, IQGAP2, PSG4, PIGP, PLA2G4E, PGM5, ZNF624, NICN1, RCE1, MUC20, H4C5, NT5C2, LEF1, MAOA, PEX16, DPPA4, NCOA1, CCL3L3, NFATC1, ATF6, CD200, VASN, SLC35F3, POLI, SCGB3A1, TGM3, EIF5A2, SPTA1, TMEM97, CHURC1, USP36, SULF2, MBNL3, ZNF555, NUDCD2, WDR4, WDR18, MTHFD1L, TACC2, SGCB, SF3A1, NANP, KIF9, MCOLN1, FDFT1, ASNSD1, SNTN, RALGPS2, GTF2A1L, SLC9C1, TIGD1, SUPT4H1, MC4R, MDH2, OR4C15, ZP3, INTS5, CNOT1, LIPT1, LSP1, CTNNA1, HSD17B11, CIB2, PLD6, CLIP2, PTGS2, MASTL, CHST8, PTP4A3, PMS1, PAK2, GAGE12I, IMPACT, RBM42, PYHIN1, ZNF567, CKAP2, SAAL1, CAPN12, HORMAD2, YY1AP1, SMPDL3A, FGF16, PRCP, ZNF792, SACM1L, RPS29, LRP8, SLMAP, CDS2, PELI1, CD6, SLC6A8, VCX, MYL4, BSG, GSTT1, KLK12, LRRC14B, METTL9, PLCB1, CLNK, CECR2, FOXL1, TMEM168, PEX6, RHOJ, LAX1, CBS, CYP11A1, CLTC, SLC2A11, SOS2, ECM2, ABRAXAS2, AFMID, PCYOX1, ADGRE3, RPL29, DUS2, UBE2F, CYP4F12, SLPI, SLC39A9, CCR6, MGST3, FCRL3, RAD51, SGSH, SLC46A2, TMEM176B, PSMB7, KALRN, CCNI, STK40, ATG7, ORM1, BTN2A2, NBPF20, PHYHD1, SLC30A8, NAA50, CENPI, SLC2A4RG, SMURF1, MORC2, SPRED1, CMTM3, ZNF586, H2BC5, HSD17B12, PLTP, MRFAP1L1, PCM1, DNTTIP1, PNPLA5, PITRM1, XYLT1, CDC25A, CSTA, BRINP2, RAPGEF1, NRL, PHOX2B, CERS5, SLC25A28, TENT2, PAPOLA, PLEKHG5, TBCD, NME1, INMT, ZNF154, CD3D, RMI1, HES4, ENTPD4, CXCL8, ATP6V1E2, PRKAG2, RBP1, ATP23, ITGBL1, GAMT, SMNDC1, N4BP2, P2RY12, ZNF138, PTGDR, CLEC4C, SHC2, FAT4, KIR3DL3, RAB37, NUDT2, FEZ1, UBQLN1, MANEA, PAM, PI3, ALG11, MIF4GD, PNKP, ZNF626, SLC33A1, ATP8B4, STX10, HLA-B, IFNW1, SCAND1, EXOSC6, ZSCAN10, MAGEH1, SRBD1, FTSJ1, DNASE1L3, MAP1LC3A, DHRS12, TIPRL, RTKN, TBC1D3C, FTL, TRAPPC12, NUDT13, LRRK2, RFC1, GATA4, GAS2L2, CD68, RAC3, DDOST, PPP1R1B, HNMT, PHC1, SMARCE1, HS3ST4, MKNK1, HTR1A, CATSPER3, PGM1, CCL4L2, CIMAP1B, ZBTB20, HSH2D, PSMC6, SLC2A13, OPRD1, MED4, SSH2, HIGD1A, ID3, SH2D2A, RPH3A, ZNF280D, EIF2B2, KCTD5, AGMAT, DBN1, KIT, KDM4C, MS4A3, IPO8, VKORC1L1, CCT8, KLHL13, ZNHIT6, SNRPD2, SIRT1, OR7D4, CSNK1G3, TNFRSF13B, IL1A, MT1F, NPL, UBTF, SLC24A2, CMAS, BIVM, YBX3, MAGEC2, UBXN6, GCM1, PPIL3, OBP2A, CHST13, CHM, SH2D1B, FBN2, TRIM27, P3H4, PSG9, SELL, ULK1, TAC3, CFAP92, TMEM18, EBF1, IRX3, HEATR5B, GYPE, NHLRC2, INPP5E, TREML4, PTGDS, AREL1, MTFP1, RPS26, PELI2, COL18A1, CIAPIN1, TMEM86A, GIMAP5, SH3YL1, SIVA1, ZNF318, RAD51C, SCRIB, SULT1C2, FGF17, KLHDC2, HSFY2, RAB3IL1, LIMA1, SLC43A2, SLC22A4, SH2B2, TFAP2B, CLDND1, NOD2, DDIT4, PSMB10, RFFL, MPPED2, IFRD2, NSD3, MED6, IKZF3, KCNN2, CEACAM8, BANF1, HOXC5, SUSD3, PPFIA2, SGF29, PRICKLE1, HK3, PDE7B, NOC4L, CA2, CYB561, HSCB, EIF5A, CCDC18, OR6C76, EPC1, GRAP, EIF6, TSPAN31, HLA-C, PPA1, NRXN3, PDYN, CIP2A, CD8B, SLCO1A2, OR4N4, PNPT1, BCDIN3D, PAFAH1B1, GALM, YEATS4, SCRN2, SLC39A4, PABPC1L2B, KCTD10, PACSIN2, RAB3IP, ENPP4, POU2AF1, HEXB, CIITA, MACROD2, PIGN, TCF12, DENND2D, CD52, PTPN7, ZNF239, ST6GALNAC2, LST1, TMEM74, GRAMD1A, USP17L2, IMMP2L, TMEM191B, GPATCH4, OR5M3, COG5, HCST, HLA-DRB4, NAAA, SWAP70, GGTLC1, HHAT, PCDHGA4, CD300C, CPNE1, PYGL, PCDHGC3, SLC9C2, SELENOV, NANOS3, HRK, SIDT2, PICK1, KYNU, TCEAL2, HMGN1, PCCB, CELA1, KRIT1, RPS7, CPVL, H2AC18, DRC3, TPM2, DUSP14, RPS23, NR4A3, VAV3, SRSF10, RUNDC3A, LALBA, SPAG1, TAF5L, ONECUT1, SUOX, PDE1B, OR2W1, UVRAG, HLA-DRB5, PYGM, MTHFS, CHI3L2, COL5A2, RAB34, ERV3-1, EMP3, RNASE6, TRAPPC3, GTPBP8, NSG1, HSP90B1, DNAJB12, SHMT1, BST1, ITIH4, ZC2HC1A, DGKD, TNNC2, SMARCA5, OLFM1, PHACTR4, C2CD5, SCN3B, GART, TMEM225, USP6, CTBS, PHKB, SND1, ZNF711, CDK5RAP2, RXRG, PRSS27, ITGA6, CLIP3, RPL26, ZRANB3, DMTN, FBXL6, ASB6, PIP4K2A, FRYL, ORMDL1, SNRPC, SMARCD3, ASAH1, CHPT1, FEZ2, IL21R, RPL14, PRUNE2, MED7, HOXD13, BOLA2, TPD52L2, WDR48, DPP3, MTFMT, PRAMEF1, CD99, IL36R, GPX5, OR7E24, CCNA1, SLC27A6, PRORP, RERE, DDX24, UBE2T, SESTD1, NHS, WDR6, SMAD5, SLC49A4, SLC22A5, DAAM2, MARVELD2, PCDHGB7, SATB2, SNN, RAMP3, TTLL3, NUP210L, SSX4B, DSE, UST, SOX11, ANAPC13, DYRK3, GABRB2, WAC, H1-10, GRHL3, CHAD, ISM2, ANGPT1, C1QTNF1, FYCO1, OR13F1, ZNF296, GOLM2, RAB3GAP1, NFKBIZ, BTNL3, PCDHB6, KCNQ1, ZNF80, NEK11, TMEM51, DVL1, QRICH2, HLA-DRA, PTGS1, CD83, BBS2, IL1R2, METTL15, LMO3, MYBPC1, FAM163A, FHL3, BANK1, NPDC1, HAGH, TSGA10, SNX25, DNAJC15, RPL36AL, PSG5, SDC1, MMGT1, WARS2, ST8SIA4, FOXK1, YIPF4, CTSS, SH3KBP1, TDRD9, MGAT5B, GDI2, PIK3IP1, FRMPD2, HLA-G, LMX1A, BCR, CEACAM1, DEFA1B, FBXO21, CD248, FAM13A, BCL11A, EIF4E, PPM1F, ZFP90, PLA2G4A, VWCE, MDM2, NDUFA12, KIAA1191, CASP6, LRCH2, S100A10, FATE1, UROS, NME1-NME2, REP15, TNS1, SREBF1, SNX31, CDK19, EEF1G, HLA-DQB1, MAP3K11, DNAJB6, TMEM140, PSPC1, OR2T10, ZMAT2, SPAG7, ELF1, SIRAL2, SIRT5, KIR2DL4, TMUB2, STOM, POLR2L, TATDN3, SIRPG, SPON2, RNASE4, ZNF391, ZNF589, ARID4A, CALHM4, JAG2, NAA60, ERAP1, KLRC1, SLC39A8, JADE1, GAPDH, NT5C3B, STAM2, OR8I2, NDUFAF3, ST7, PPP1R42, OR5M8, MFHAS1, ABCC5, EXTL2, ITSN1, TSPAN3, MC1R, SH3GLB2, GHRL, MAP2K3, H2AC11, CD300A, CNTN1, GIP, OR6C6, ZNF93, SNX29, WTIP, ADK, MSANTD4, TMED8, PROM2, ARL4A, TMPRSS4, EMC9, DSTYK, GPR68, SAA2, SEL1L, PDCD7, FIBCD1, STAT3, CAPRIN2, VPS41, ZNF443, IKZF1, TAF6, SPATA20, ERP27, MGMT, MS4A6A, KRT1, FMO1, DGCR8, PRDX3, PI16, CELSR3, GGCT, CLEC4A, CABP4, NUP43, CHRM2, ETS2, CDK5R1, PLEKHF1, SLC25A53, REV3L, EID3, SPG7, CHCHD2, VRK3, PACSIN1, MKNK2, CD27, ERCC8, RNASE7, TCEA2, MRPL27, DHX40, PPT1, KIAA0513, RASGRP2, NPY, NTRK1, KLRB1, CLMP, EXOSC7, FKBPL, MS4A1, ZDHHC7, MATK, DAG1, USF1, NMRK2, F2RL1, TCTN1, PGA3, MRPS10, NCR1, RERG, ITPR3, CD48, HMGN4, HOXB2, USP1, RPS3A, SNAP29, DEXI, MECOM, ZNF343, MYBPC3, TMEM218, MYO5B, DECR1, NTSR1, HADH, VNN1, PAX3, NAALADL2, RBMS3, ZNF641, PCDHGC4, HEXA, MAGED1, ZNF423, LYL1, USP38, DNAJC27, SLC28A2, MYL1, LAIR2, SLC5A2, YWHAZ, CCL3L1, SLC25A37, XRN2, DNAAF5, ZDHHC13, ZBTB44, TMEM69, ZNF276, OR5AP2, PEF1, ERMN, CANX, RNF7, PTPN4, KIAA0586, TUBB, DCAF15, SPTB, EID2B, MEFV, RPL35, CCDC102B, COMMD4, MTMR3, DSC3, IGFBP5
